Paper: PMC7421160
Source: Rummagene, which extracts columns of genes from supplementary tables. Genes are given as human symbols even where the study used another organism, and not in the table's order.

Column: BMRI2020-7147824.nxml--Gene
Caption: PKCALPHA, SMAD3, SRC, ARID1A, RICTOR, SF2, TAZ, ANNEXIN1, ADAR1, SMAC, AXL, GATA6, and CABL (**Table 1**)  17 proteins were significatntly correlated to prognosis in BCANNEXIN1TAZSF2BAKSRCGATA3EGFRARID1AAXLGATA6CABLSMACRICTORBECLINADAR1SMAD3PKCALPHA
Genes (12): ADAR ARID1A AXL BAK1 DIABLO EGFR GATA3 GATA6 RICTOR SMAD3 SRC SRSF1
